Source: Rummagene, which extracts columns of genes from supplementary tables. Genes are given as human symbols even where the study used another organism, and not in the table's order.

Genes (10): AKT1, EGR1, GAPDH, IL6, ISG15, MX1, PRDM10, STAT1, TNF, TP53
Column: GHFBB-12-067.nxml--Unnamed_1
Caption: highlighted central genes that could be valuable for our further analysis in this study (**table 1**)  The list of hub-bottlenecks of network of colon cancer cell line HT-29 treated with cocoa extraction. BC refers to betweenness centralityISG15STAT1MX1TP53GAPDHPRDM10EGR1IL6AKT1TNF

Paper: PMC6441487
